Source: Rummagene, which extracts columns of genes from supplementary tables. Genes are given as human symbols even where the study used another organism, and not in the table's order.

Genes (9): CAT EYA1 OSBPL10 PYGL RNF208 SORBS2 ST18 TRIM26 TUBA8
Column: oncotarget-07-24097.nxml--Gene_A
Caption: Figure 1. Using the gene expression profile of 170 HCC samples measured by the GPL39**2**  The 20-gene-pair prognostic signatureEBAG9MTMR10GULP1ADAMTS3NPM3TRMT12OSBPL10PF4V1NTSSLC52A2HSF1EIF3HNOLC1SLC2A1

Genes (14): ADAMTS3 EBAG9 EIF3H GULP1 HSF1 MTMR10 NOLC1 NPM3 NTS OSBPL10 PF4V1 SLC2A1 SLC52A2 TYW2
Column: oncotarget-07-24097.nxml--Gene_B

Paper: PMC5029687
